Source: Rummagene, which extracts columns of genes from supplementary tables. Genes are given as human symbols even where the study used another organism, and not in the table's order.

Genes (25): ACTA1, ACTN2, COL14A1, COL1A1, COL3A1, HDAC4, HDAC5, HDAC7, HDAC9, MEF2A, MEF2C, MEF2D, MYH6, MYH7, MYL2, MYL3, MYOCD, NANOG, NPPA, POU5F1, RPLP0, SOX2, TNNI3, TNNT2, TTN
Column: medicines-12-00026.nxml-Table_1-Gene_Name

Paper: PMC12641632
